Paper: PMC12145712
Source: Rummagene, which extracts columns of genes from supplementary tables. Genes are given as human symbols even where the study used another organism, and not in the table's order.

Column: main.nxml-Table_1-Antibody
Genes (6): CD34, CD38, CD4, CD8A, KIT, PTPRC
